Gene lists read by software from the paper's tables and supplementary files (Rummagene). Names were converted to human gene symbols, whatever the organism studied; row order is not kept.

Genes (6): C4A, C5, C6, CD2, CD4, CD6
Column: v1.xml-Table_1-Level_of_Lesion

Paper: PMC3366152
